Paper: PMC7511538
Gene lists read by software from the paper's tables and supplementary files (Rummagene). Names were converted to human gene symbols, whatever the organism studied; row order is not kept.

Column: fneur-11-01024.nxml--Gene_inheritance
Genes (10): ATP13A2 C19orf12 COASY CP DCAF17 FA2H FTL PANK2 PLA2G6 WDR45
